Source: Rummagene, which extracts columns of genes from supplementary tables. Genes are given as human symbols even where the study used another organism, and not in the table's order.

Genes (99): AKR1C1 ANGPTL1 ANGPTL4 ARHGAP18 ASPN BMP2K C1QA C1QB C1QC C1QTNF3 C2 C3AR1 CCL2 CCL21 CD14 CD163 CNN3 COL12A1 COL14A1 COL1A1 COL4A2 COL8A1 COLEC12 CRISPLD1 CSF1R CTSB CTSD CTSZ CYS1 DAB2 DKK3 FAM180A FAM180B FAT1 FCGR2A FGF10 FNDC1 FOLR2 FPR3 FTL GGTA1 GHR GPNMB GSC HLA-DMA HLA-DPA1 HLA-DRB1 HLA-DRB5 IFI44L KCTD12 KRT17 LAMA4 LGALS3BP LGMN LHFPL6 LILRB5 LPAR4 LTBP1 LY96 MAF MAMDC2 MEOX2 MFAP5 MRC1 MS4A6A MS4A7 MSR1 MTSS1 MXRA5 NFIB NPC2 NRP1 PALMD PDZRN4 PLTP POSTN PTN RELN RERG RNASE1 SCARF2 SELENOP SFRP1 SFRP2 SGCD SGCE SLC40A1 SNCG SPARCL1 STAB1 TAGLN TBX3 TGFBI THBS4 TMEM176A TMEM176B TNC TNFSF11 VSIG4
Column: Table2.xlsx-补充表1-gene_name

Genes (5): C2 C3 C4A C5 ID1
Column: Table4.xlsx-Sheet1-CurPocket

Paper: PMC12705385
